Paper: PMC5270674
Source: Rummagene, which extracts columns of genes from supplementary tables. Genes are given as human symbols even where the study used another organism, and not in the table's order.

Column: aging-08-3375-s002.docx-0-Swiss-Prot_accession_nob
Caption: diagram depicting the distribution of proteins in relation with the modifications studied (see also **Table S1**)
Genes (9): ALDOA ANXA2 CALD1 CAP1 FSCN1 G6PD GAPDH PLOD2 PLOD3
